Paper: PMC4227457
Source: Rummagene, which extracts columns of genes from supplementary tables. Genes are given as human symbols even where the study used another organism, and not in the table's order.

Column: TSWJ2014-494319.nxml--Complexity_level
Caption: G2,…,G6 according to the F_MEAN value and the corresponding classification rule is shown in **Table 5**  Classification ruleG1G2G3G4G5G6
Genes (5): BAG6 C6orf47 CLIC1 GPANK1 PRB3
